Paper: PMC11059383
Gene lists read by software from the paper's tables and supplementary files (Rummagene). Names were converted to human gene symbols, whatever the organism studied; row order is not kept.

Column: 41598_2024_60688_MOESM1_ESM.docx-0-genes
Genes (10): ATG9A CALML4 CSNK2B DNM1L NF1 NOTCH4 PAK6 TGIF1 TLR4 TXNIP
